Paper: PMC11447890
Gene lists read by software from the paper's tables and supplementary files (Rummagene). Names were converted to human gene symbols, whatever the organism studied; row order is not kept.

Column: CAS-115-3333-s009.xlsx-Sheet1-Supplementary_Table3_List_of_proteins_subjected_to_knockdown_using_siRNA_Library
Genes (54): ALK FLT4 FGFR2 EPHA4 EPHB6 LTK KDR NTRK2 LMTK2 EPHA10 FLT3 IGF1R PDGFRA ERBB4 FGFR4 DDR2 LMTK3 EPHB3 INSRR NTRK3 EPHA8 TEK RET AXL EPHB2 FLT1 FGFR1 EPHA2 TIE1 EPHA1 ERBB3 DDR1 MERTK ROR1 EPHA3 INSR MST1R ERBB2 TYRO3 NTRK1 FGFR3 ROS1 EPHA7 PDGFRB ROR2 EGFR RYK EPHA6 MUSK DSTYK EPHB1 EPHA5 CSF1R KIT
